Paper: PMC3756388
Gene lists read by software from the paper's tables and supplementary files (Rummagene). Names were converted to human gene symbols, whatever the organism studied; row order is not kept.

Column: cancers-03-00747.nxml--Biomarker
Genes (9): CCR7, CD44, CEP55, CXCR4, MET, MMP14, MMP9, RPS6KA3, TCEAL1
